Paper: PMC11662706
Gene lists read by software from the paper's tables and supplementary files (Rummagene). Names were converted to human gene symbols, whatever the organism studied; row order is not kept.

Column: 12967_2024_5926_MOESM1_ESM.pdf-7-Unnamed_43
Genes (28): AEBP1 YY1 PRRX1 HEYL ERG THAP11 ATF4 EGR1 OSR1 TCF21 OSR2 TEAD4 FOXS1 MEOX1 DUXA MEOX2 CBX2 TCF12 NR3C1 ESR1 FOXC2 RELA GATA3 ZNF217 BRF2 TWIST2 RFX1 PRRX2

Column: 12967_2024_5926_MOESM1_ESM.pdf-8-Unnamed_81
Genes (18): FOXS1 RARG JUND TBX2 OSR1 KLF4 HEYL ZNF92 OSR2 SNAI2 RELA FOSL2 SOX2 NFIC GLIS2 TCF21 TCF12 ESR1

Column: 12967_2024_5926_MOESM2_ESM.xlsx-S2E-node1
Genes (71): CMA1 EMSY COL10A1 BRMS1 MYBBP1A PRRX1 INTS1 ZNF292 COL11A1 KRT14 CCL19 BAZ1A AGR2 FMOD LTF DCD MAU2 ORC3 MMGT1 MUC5B FANCI BRD7 BPIFA1 FBN1 ING1 SPDEF INTS4 NIPBL KRT5 PUM3 BPIFB1 FCGBP KMT2B SCGB1A1 RPL37 DMBT1 PHF12 ACAN ATN1 AKR1C3 TOP1 CCL21 SLPI LOXL1 HDAC8 MFAP5 GNLY BMP5 INTS7 TPX2 LYZ BLOC1S2 APAF1 ADNP BRD4 TFB1M INTS9 MFAP4 HSPB3 PLIN2 FBXO2 HAPLN1 HAPLN3 VIRMA ANG NOC4L PAK1IP1 KIF20A CXCL12 ITIH5 MFGE8

Column: 12967_2024_5926_MOESM2_ESM.xlsx-S2E-node2
Genes (79): COL11A1 INTS9 TTC33 LYZ SEMA3B NIPBL LOXL1 MGP TPX2 MRS2 SCGB1A1 PLIN2 INTS4 INTS7 BRD7 SRPX2 ORC5 CCL21 KRT5 WFDC2 ZNF292 CXCL12 ZMYM4 FBN1 PRRX1 MFGE8 SLPI VIRMA PHF8 FCGBP RNF168 TMEM8B RERE UTP15 FMOD MAU2 TOP1 KMT2B ZWILCH MUC5B MTA3 RNASE4 HSPB6 ING1 NOC4L FHIT BRD4 LTF FRZB COL10A1 TUBGCP4 MFAP4 ZNF644 PRELP PLA2G2A TFF3 BPIFB1 HAPLN1 PUM3 AKR1C3 KIF20A RNASE1 DMBT1 MFAP5 KRT14 ZNF532 PHF12 SPDEF KRT6A PAK1IP1 HDAC8 DCD MYBBP1A ALDH3A1 SFRP4 HSPB3 PTPRS TFB1M CPA3

Column: 12967_2024_5926_MOESM2_ESM.xlsx-S2F-node1
Genes (390): KIF20A AKR1C2 AGR3 LMNB1 CDH1 MYBBP1A NPTXR EFEMP1 SMARCAD1 COL4A2 RBPMS LAMB3 CCL18 BLMH PHF12 ALDH3B1 GNLY HPGD FHIT ORC5 KRT17 SCGB1A1 SLPI NUP210 OLFML1 MLPH GPD1L PCCB PACSIN1 COL6A2 EPX EIF4ENIF1 MAU2 COL6A6 ITGA1 MOCS2 RAI1 PDCD11 HDDC3 PLCD1 ISLR ICMT RFX2 PPP1R12B FIZ1 GALM AKR1C3 KRT84 DDX24 AASS RAB3A MRPL32 IVL FBN1 TCF3 FGL2 STAG1 ARFGEF1 NRCAM COL6A1 CYGB SFTPC RPL36A GPX3 HSPB1 PDGFA APAF1 DES BRPF1 MUC1 ADNP ACADL POSTN LTF COL1A1 CLIC5 EFEMP2 S100A10 HSPG2 QRSL1 ING1 CTHRC1 CLC GTF2A2 COMP LMOD1 ABHD14B KRT7 CENPC GSPT2 TLK2 PDLIM2 SGF29 PUM3 P3H3 PDLIM7 H1-5 KRT15 IFIT3 ADH1B BAZ1A KANK3 MYO18A VIRMA COL11A1 EHMT1 SUN1 CDC23 ELMOD2 CILP AAMDC PGM5 LAMA5 KANSL2 POLD1 DPP4 F13A1 ATP2A1 ATXN7 CYBRD1 APCS INTS5 CLEC3B ATP6V0C MUC16 IDO2 GABBR1 FANCI MYLK TFPT GRN PLGRKT BDH2 COL6A3 HTRA1 COL3A1 NEURL1 NPTN BPIFA1 CTSH MRM1 ANXA4 MOXD1 ACAN ATG14 ARSB COL8A1 RPL22L1 PTGIS NES FMOD BCAN PIGR AGFG2 BMP5 NAPSA RBFOX2 GTF2H3 CCL19 MRPL17 DGKZ PAPOLB COL21A1 FCGR1A COX6C MFGE8 H3-3B NPM3 ANK1 KRT19 CRIP1 CLEC4G PAPSS2 KRT18 CENPX KANK2 BCOR EZH2 CCL21 CTCF AGR2 MGP MUC5B H2AC1 PODN EMSY BRD7 CADPS CAVIN1 DCD PTK2B LECT2 GPX2 NUPR1 AFF2 SRPX BGN LGALS7B INTS7 SRPX2 PPP1R14A FBLN2 RABEP2 CEACAM6 EHD2 FBLN5 S100A4 GPAA1 PARP1 AURKB RPL37 HAPLN1 INTS1 KANK4 ASPN NOC4L CD55 HAUS6 KRT14 RFT1 LTBP1 SMC1A ITIH5 QSOX1 SFTPB FGF2 IPO8 SMC3 CXCL17 CMA1 MRPL33 AOC3 MBNL1 TAF13 TRIP12 COL1A2 FBXO38 FCGR3A IRF9 CLEC11A EPS8L2 LUM RARRES2 PRKCA PPL ESAM NRM DCN TAGLN SELENBP1 EXOC7 MFAP2 NID1 D2HGDH KRT6A CD93 INTS9 CAVIN3 MYL9 SMC6 PRRX1 HAPLN3 NOTCH3 KIF23 CXCL13 NOL6 CLTCL1 RPS21 LTBP2 ACTA1 CNN1 IDUA NSD3 PKN2 BPIFB1 CAV2 ALDH3A1 TFB1M PACSIN3 KMT2B EMC3 ATP5IF1 ZNF292 CDH13 EMILIN1 KDM1B DMBT1 ANG OGN MAN2B2 PHF8 KRT5 COPZ2 CBX1 ITGA5 DPT MBD4 LOXL1 EFL1 HLA-DRB5 SPON1 RASGRP2 INTS4 CD109 LOX JCHAIN BAZ2A H1-6 RAD51D CTSE PF4 TJP3 TCF20 FRZB MCEE FCGBP MSRB2 COL18A1 RNF168 DIPK2A NIPBL ABI3BP CTSL PDLIM4 LAMA3 MFAP4 VPS16 AGER NNMT COL14A1 TOP1 HSPA12B IGF2BP2 S100P CES1 SDC4 CXCL10 LAMB2 FABP4 BSCL2 PPIC LYZ SLC34A2 LAMC2 ORC3 RPL15 TFAP2A ACADSB MB PRKG1 CAV1 PDLIM3 ABAT CHST14 ANKRD28 RNASE2 TCP11L1 RRAS ANXA3 MYL4 ICAM1 BMS1 SH3D19 KRT75 CLGN MEX3C CALML3 CPA3 TPX2 MME AGPAT5 NSD2 BAZ1B NAA35 SYNJ1 MFAP5 ALG2 MYH11 FOLR1 CXCL12 GBP5 CAMK1D KRT73 RPS23 BRD4 MMGT1 GNG12 COL10A1 ELN MYO5A

Column: 12967_2024_5926_MOESM2_ESM.xlsx-S2F-node2
Genes (401): MRC2 NOL6 FBXO38 RFT1 LAMC2 PTGIS PODN RPL37 FCGR1A MAU2 PLTP CHST14 MROH1 RABEP2 KRT6A NAPSA NFATC2 TTC33 CCL21 SYNJ1 NEB YBX3 CBX1 CXCL10 NSD2 TIMP3 INTS5 SELENBP1 TPD52L1 RNASE3 HPGD KRT15 PDLIM7 ITGA1 PHF12 MFGE8 KANK3 HAUS6 TMEM201 NID1 PGM5 IGF2BP2 SLC34A2 DPP4 CILP DGKZ COL1A2 SGF29 KRT5 COL3A1 SDC4 PPP6R3 MEAK7 PDGFA LPGAT1 TMSB4X CAVIN1 LAMA5 LIMCH1 HSPG2 RPS21 KMT2B FBLN2 PCCB RFX3 TFPT MMGT1 S100A10 DCD RAD51D MSRB2 SRPX CXCL17 TINAGL1 MBNL1 PDLIM4 PF4 IDO2 KRT17 QRSL1 PRKCA FCGR3A COL10A1 JCHAIN FRMPD1 BPIFB1 AKR1C2 PRR12 STAG1 LYZ CENPC MME EFEMP1 PPP1R14A RAB3A PHC2 COMP PPP1R12B TCF20 TCF3 PGAM2 ORC5 CDH1 MRPL17 ALDH3B1 COL1A1 MFAP2 SFRP4 ZNF532 ITGA5 SCD5 TFF3 TST TAF13 SFTPB MYBBP1A RNASE6 EZH2 KRT18 RBFOX2 BRPF1 EPS8L2 RBPMS RAB11FIP5 HLA-DRB5 ZWILCH NES SEMA3B TNXB TOP1 MYCBP2 MFAP5 EMSY VWA1 SFTPC ZMYM4 TMEM8B FABP4 GAA POLD1 BGN MYO18A IVL HDDC3 NOC4L ISLR MGP LMOD1 TMEM59 MRPL32 TOR3A RPL22L1 MRPL33 MRS2 UTP15 H1-6 MYH11 ICAM1 SCGB1A1 RASGRP2 RNASE2 GPX2 ASPN TRRAP COL6A2 FMOD IDUA MYL4 POSTN SH3D19 VPS53 RARRES2 KIF20A PLA2G2A LTF LECT2 UBE3A LTBP1 CCL19 TFAP2A RANBP6 COL14A1 DES CEACAM6 LUM PRRX1 KDM1B BEND3 COL6A1 HTRA1 LTBP2 IPO8 LAMA3 MYLK FOLR1 NPTN INTS4 TUBB3 MYOF P3H3 SBSPON GABBR1 CPA3 LOX TAGLN RPS23 SPCS1 MRM1 ZNF292 FGL2 PDCD11 TGM6 BAZ2A SLPI EHD2 BAZ1B SMC1A HAPLN1 KCTD14 SOD3 SMC3 GPX3 H2AC1 PKN2 NUP210 PRELP COL8A1 BRD7 EHMT1 ELN PHF8 MYL9 KIF23 TRIP12 BMS1 SMARCAD1 NGB GTF2H3 IRF9 RGN NOTCH3 EFL1 COL4A2 COL18A1 TSPAN8 MOXD1 F13A1 NRCAM AOC3 MLF1 CTHRC1 COPZ2 FANCI PROCR NSD3 SIAE KRT7 DDX24 TLR8 FRZB HSPB1 MCEE ESAM EPX S100A4 CALML3 MRPL57 CENPX SPTA1 MFAP4 SMC6 PRG3 LAMB3 ZNF644 S100P TJP3 COL11A1 VIRMA MASP2 SNTB2 HSPB6 OLFML1 RPL36A CTSL FHIT OGN CAMK1D LGALS7B NNMT GNLY RPL15 CYB5R2 PSMB9 PUM3 ZMYND11 KRT73 OLFM1 CDC23 PPIC CNN1 ZIC2 LAMB2 PAPSS2 CDH13 ALDH3A1 BRD4 ACADSB SYNPO CRTAC1 KRT84 AGR3 COL6A3 MYO5A GRN IFIT3 RNF168 LOXL1 DPT BCAN PIGU COL21A1 GBP5 RFX2 RRAS BDH2 PARP1 SAP25 PDLIM3 SUN1 CXCL13 DMBT1 CAV2 MB SLCO1B1 GNG12 TFB1M SYNGR1 DCN MPHOSPH8 COL6A6 PRPF40B INTS7 CTSE DIPK2A TGM2 CTSH ATP6V0C GPD1L WFDC2 PLCD1 SRPX2 CXCL12 KANK4 ATP2A1 UNC13D PTK2B MUC1 PPL TMPRSS6 TPX2 ORC3 FGF2 SURF4 VPS16 NCKIPSD LMNB1 TLK2 MUC5B EMILIN1 EXOC7 RNASE4 KRT19 KRT14 PRKG1 CD93 H3-3B CAVIN3 TAX1BP3 MUC16 FBN1 INTS9 FCGBP AKR1C3 KRT75 NIPBL PIGR APCS TM7SF2 RNASE1 NHERF2 CLTCL1 PACSIN3 FBLN5 CTCF EFEMP2 TK2 NRM PHLDA3 ING1 CAV1 PAPOLB
